Paper: PMC10356642
Gene lists read by software from the paper's tables and supplementary files (Rummagene). Names were converted to human gene symbols, whatever the organism studied; row order is not kept.

Column: 432_2022_Article_4525.pdf-2-Gene
Genes (5): EDN1 EDN2 EDN3 EDNRA EDNRB
